Source: Rummagene, which extracts columns of genes from supplementary tables. Genes are given as human symbols even where the study used another organism, and not in the table's order.

Genes (90): ADAR, B2M, BATF2, BST2, C1S, CASP1, CASP8, CCRL2, CD47, CD74, CMPK2, CMTR1, CNP, CSF1, CXCL10, DDX60, DHX58, EIF2AK2, ELF1, EPSTI1, GBP2, GBP4, GMPR, HELZ2, HERC6, IFI27, IFI35, IFI44, IFI44L, IFIT2, IFIT3, IFITM1, IFITM3, IL4R, IL7, IRF1, IRF7, IRF9, ISG15, ISG20, LAMP3, LAP3, LGALS3BP, LPAR6, LY6E, MOV10, MVB12A, MX1, NCOA7, NMI, NUB1, OAS1, OASL, OGFR, PARP12, PARP14, PARP9, PLSCR1, PNPT1, PROCR, PSMA3, PSMB8, PSMB9, PSME1, PSME2, RIPK2, RNF31, RSAD2, RTP4, SAMD9, SAMD9L, SELL, SLC25A28, SP110, STAT2, TAP1, TDRD7, TENT5A, TMEM140, TRAFD1, TRIM14, TRIM21, TRIM25, TRIM26, TRIM5, TXNIP, UBA7, UBE2L6, USP18, WARS1
Column: 41420_2021_515_MOESM1_ESM.docx-0-GENE
Caption: sequences of the human primers used for gene amplification are shown in S. Table **2**  S. Table 1

Paper: PMC8170866
